Paper: PMC11022289 (part 1 of 3)
Gene lists read by software from the paper's tables and supplementary files (Rummagene). Names were converted to human gene symbols, whatever the organism studied; row order is not kept.

Column: CTM2-14-e1659-s004.xlsx-PRCs_vs_Ctrl-Unnamed_2
Genes (837): ABCC3, ACADVL, ACTB, ACTG1, ACTN4, ADGRE5, ADIRF, ADRM1, AGR2, AGR3, AHI1, AHNAK, AHSA1, AKAP13, AKAP9, AMD1, AMN, ANAPC11, ANKHD1, ANKRD11, ANKRD28, ANXA2, ANXA4, AOC1, AP1S1, AP2S1, APIP, APLP2, APP, AQP1, AREG, ARF6, ARGLU1, ARHGEF5, ARID1B, ARID5B, ARL6IP1, ARLN, ARPC1B, ARPC3, ASCL2, ASH1L, ASS1, ATF3, ATF7IP, ATOX1, ATP1B3, ATP2C2, ATP5F1A, ATP5F1E, ATP5IF1, ATP5MC2, ATP5ME, ATP5MF, ATP5MJ, ATP5MK, ATP5PF, ATP6V0E1, ATP6V1F, ATP6V1G1, ATP8B1, ATRX, B2M, B3GNT7, BAG3, BATF, BAX, BBLN, BCAS1, BCL10, BCLAF1, BDP1, BIRC3, BPTF, BRD7, BSG, BTG2, C12orf75, C19orf33, C19orf53, CA12, CACYBP, CALM1, CALM2, CAMK2N1, CANT1, CAPG, CAPN2, CAPZA2, CAPZB, CARHSP1, CAST, CBX3, CCDC12, CCDC124, CCDC14, CCDC186, CCDC85B, CCL15, CCL20, CCL5, CCN2, CCND2, CCNL1, CCPG1, CCT3, CCT4, CD24, CD27, CD38, CD3E, CD3G, CD44, CD48, CD53, CD63, CD69, CD7, CD74, CD79B, CD81, CD8A, CD96, CDC42, CDH1, CDHR5, CDV3, CEACAM5, CEACAM6, CEBPB, CEBPD, CEMIP2, CFL1, CHCHD2, CHD2, CHD9, CHMP4B, CHORDC1, CIRBP, CISD1, CISD3, CKB, CKLF, CKS2, CLCA1, CLDN3, CLDN4, CLDN5, CLDN7, CLIC1, CLINT1, CLTA, CLU, CNPY2, COL4A1, COL4A2, COMMD6, COPE, COTL1, COX14, COX17, COX20, COX5B, COX6A1, COX6B1, COX6C, COX7A2, COX7B, COX8A, COXFA4, CRACR2B, CREB3L1, CREM, CRIP1, CSNK2B, CST7, CSTB, CTNND1, CTSD, CTSH, CTTN, CUTA, CXCL12, CXCR4, CYCS, CYP3A5, DAD1, DBI, DDAH2, DDIT4, DDX17, DDX18, DDX21, DDX3X, DDX5, DEK, DERL1, DGAT1, DNAJA1, DNAJB1, DNAJB6, DNAJC15, DNM2, DNPH1, DOK2, DPEP1, DPY30, DRAP1, DSC2, DSP, DST, DUSP1, DUSP2, DUSP4, DUT, DYNC1H1, DYNLL1, DYNLRB1, EBPL, ECH1, EEF1A1, EEF1B2, EEF1D, EEF1G, EFHD2, EGR1, EHF, EIF1, EIF1AY, EIF2AK4, EIF2S2, EIF3A, EIF3E, EIF3H, EIF3J, EIF4A1, EIF4B, EIF5, EIF5A, EIF5B, EIF6, ELF3, ELOB, ELOC, ENO1, EPB41L2, EPCAM, EPS8L2, EPS8L3, ERGIC3, ERH, ERLEC1, ERN2, ERP29, ETS1, EVI2B, EWSR1, EZR, FABP5, FAM13A, FAM162A, FAM174C, FAM3D, FAT1, FAU, FBL, FBXW5, FCGBP, FCGRT, FERMT1, FKBP11, FKBP1A, FKBP4, FKBP5, FLNB, FOS, FOSB, FOXP1, FRYL, FTH1, FTL, FXYD3, G3BP2, GADD45B, GADD45GIP1, GALE, GALNT3, GALNT5, GALNT7, GAPDH, GAS6, GCC2, GDI2, GFUS, GGCT, GGH, GLIPR1, GLO1, GLUL, GNAI2, GNG5, GNG7, GOLGA2, GOLGA4, GOLGB1, GPA33, GPR15LG, GPR160, GPR171, GPR183, GPRC5A, GPX2, GPX4, GRN, GSN, GSPT1, GSTP1, GZMH, GZMK, H1-0, H1-2, H2AJ, H2AZ1, H3-3A, H4C3, HADHA, HDAC1, HDLBP, HERPUD1, HES1, HEXIM1, HINT1, HLA-A, HLA-B, HLA-C, HLA-DPA1, HLA-DPB1, HLA-DRA, HLA-DRB1, HLA-E, HLA-F, HMGA1, HMGB1, HMGB2, HMGCS2, HMGN1, HNMT, HNRNPA1, HNRNPA2B1, HNRNPC, HNRNPD, HNRNPH1, HOPX, HOXB7, HP1BP3, HSBP1, HSD11B2, HSD17B10, HSD17B11, HSP90AA1, HSP90AB1, HSP90B1, HSPA1A, HSPA1B, HSPA5, HSPA6, HSPA8, HSPB1, HSPD1, HSPE1, HSPG2, HSPH1, ICA1, ID3, IDH1, IDH2, IER2, IER3, IFI27, IFI30, IFITM3, IFRD1, IGFBP3, IKZF3, IL32, IL7R, INSR, IP6K2, IQGAP1, IRF1, IRF7, ISG15, ITGA1, ITGA4, ITLN1, ITM2B, ITM2C, JCHAIN, JPT1, JUN, JUNB, JUND, KLF13, KLF3, KLF4, KLF6, KLK1, KLRD1, KMT2C, KNOP1, KRT18, KRT20, KRTCAP2, LCN2, LCP1, LDHA, LDHB, LDLR, LGALS1, LGALS3, LGALS4, LGALS9, LIFR, LIMA1, LLGL2, LMAN1, LMNA, LRP10, LSM2, LSM5, LSM7, LSM8, LUC7L3, LY6E, MAN2B1, MAP7, MBNL1, MBP, MCL1, METAP2, METTL26, MGLL, MGMT, MGST1, MGST3, MIA3, MICOS13, MIDN, MIF, MLPH, MMP2, MORF4L1, MRPL13, MRPL14, MRPL51, MRPL52, MRPL55, MRPL57, MRPS24, MRPS35, MRPS6, MSN, MT1E, MT1F, MT1G, MT1H, MT1M, MT1X, MT2A, MTDH, MUC1, MUC12, MUC2, MUC4, MUC5B, MYADM, MYH9, MYL6, MYO1C, MZB1, MZT2A, MZT2B, NACA, NANS, NAP1L1, NAP1L4, NCOR1, NDUFA1, NDUFA11, NDUFA3, NDUFAF8, NDUFB1, NDUFB2, NDUFB7, NDUFB9, NDUFC2, NDUFS5, NDUFS6, NDUFS7, NDUFV2, NEDD4L, NEDD8, NEDD9, NENF, NFATC2IP, NFKBIA, NHP2, NICOL1, NKG7, NKTR, NME1, NME2, NME3, NOP10, NOP53, NOSIP, NPDC1, NPM1, NQO1, NR3C1, NR4A1, NR4A2, NSD3, NUCKS1, NUDT4, NUFIP2, NUMA1, NUPR1, NXPE4, OAZ1, OCIAD2, ODC1, OS9, OST4, PA2G4, PABPC4, PAFAH1B3, PAM16, PCBP1, PCK1, PCSK7, PDCD4, PDIA3, PDIA6, PDK4, PDXDC1, PDZK1IP1, PEBP1, PECAM1, PERP, PET100, PFDN2, PFDN5, PFDN6, PFN1, PGK1, PHB1, PHGR1, PHPT1, PIGR, PIK3R1, PIM2, PIM3, PIN4, PKM, PKN2, PLEC, PLIN2, PLPP2, PMAIP1, PNISR, PNN, PNRC1, POLR1D, POLR2I, POLR2K, POLR2L, POMP, PPA1, PPDPF, PPIA, PPIB, PPP1CB, PPP1R10, PPP1R15A, PPP1R2, PPP4C, PRAC1, PRAP1, PRDX1, PRDX2, PRDX5, PRELID1, PRPF6, PRR13, PRRC2C, PRSS3, PSMA1, PSMA2, PSMA3, PSMA4, PSMA7, PSMB3, PSMB9, PSME1, PSME2, PTGER4, PTGES3, PTMA, PTMS, PTPN22, PTPRF, PTTG1IP, PYCARD, QPRT, QSOX1, QTRT1, RAB11A, RAB11FIP1, RAB1A, RAB5IF, RABAC1, RAC1, RAC2, RALY, RAN, RANBP2, RASD1, RASSF7, RBIS, RBM25, RBM3, RBM47, RBM5, RBM6, RBPJ, REP15, RESF1, RGCC, RGS2, RHEB, RHOB, RIOK3, RNASE1, RNASEK, RNASET2, RNF43, ROCK2, ROMO1, RPA3, RPP21, RRBP1, RSL1D1, RSL24D1, RSRP1, RTRAF, S100A10, S100A11, S100A6, S100P, SAMSN1, SAT1, SAT2, SATB2, SCNN1A, SDCBP, SEC11C, SEC31A, SEC61B, SEC61G, SELENOH, SELENOW, SEM1, SEPTIN6, SERF2, SERINC2, SERPINA1, SERPINB1, SERPINF1, SET, SF1, SF3B1, SGSM3, SH2D1A, SH3BGRL3, SIAH2, SKAP1, SKP1, SLBP, SLC2A3, SLC35A3, SLC39A4, SLC44A4, SLC5A3, SLC67A1, SLIRP, SMAP2, SMG1, SMIM14, SMIM22, SMS, SNORC, SNRNP70, SNRPB, SNRPB2, SNRPC, SNRPD2, SNRPE, SNRPF, SNRPG, SNX3, SOD1, SOD2, SOX4, SPARC, SPATS2L, SPCS2, SPDEF, SPG7, SPINK1, SPINK2, SPINK4, SPINK5, SPPL2B, SPTBN1, SRI, SRM, SRP14, SRP9, SRPK1, SRRM2, SRSF2, SRSF4, SRSF5, SRSF7, SRSF9, SSU72, ST6GALNAC1, STARD10, STAT3, STK17A, STMN1, STRAP, SUB1, SUMO1, SUMO2, SYNE2, SYTL2, SYTL3, TAGLN2, TANK, TAP1, TAPBPL, TBCA, TCEA3, TCF25, TCIM, TENT5C, TFF1, TFF3, TGFBI, TGOLN2, TIMM13, TIMP1, TKT, TLN1, TMA7, TMBIM6, TMEM160, TMEM258, TMEM259, TMEM54, TMSB10, TMSB4X, TNFRSF12A, TNFRSF13B, TNFRSF18, TNFRSF4, TOB1, TOMM5, TOMM6, TOMM7, TPI1, TPR, TPT1, TRA2B, TRAPPC5, TRMT112, TRPM4, TSC22D3, TSPAN1, TSPAN7, TSPAN8, TST, TSTD1, TTC3, TUBA1A, TUBB, TUBB4B, TXN, TXNDC5, TXNIP, TYMP, UBA52, UBB, UBC, UBE2D3, UBE2N, UBE2S, UBL5, UGP2, UPF2, UQCC2, UQCR11, UQCRB, UQCRC1, UQCRQ, USP53, VDAC1, VIM, VMP1, VSIG2, VWA1, WFDC2, WNK2, WSB1, XBP1, YBX1, YWHAQ, ZBTB16, ZC3HAV1, ZFAND2A, ZFP36, ZG16, ZKSCAN1, ZNF292, ZNF331

Column: CTM2-14-e1659-s004.xlsx-SRCs_vs_Ctrl-Unnamed_2
Genes (1851): AARS1, AATF, ABCB9, ABCE1, ABHD11, ABHD12, ABHD14B, ABHD17A, ABHD2, ABL2, ACADS, ACADVL, ACOX1, ACP1, ACSF3, ACSL1, ACSL5, ACTG1, ACTL6A, ACTN1, ACTN4, ACTR2, ACTR3, ADAM9, ADD3, ADGRE5, ADGRG1, ADI1, ADIPOR1, ADIPOR2, ADIRF, ADISSP, ADK, ADNP, ADRM1, ADSS2, AFF4, AGMAT, AGO2, AGR2, AHCY, AHCYL1, AHNAK, AHR, AHSA1, AIDA, AK4, AKAP1, AKAP11, AKAP12, AKAP13, AKAP9, AKTIP, ALCAM, ALDH1B1, ALDH9A1, ALG3, ALG5, AMACR, AMN, ANKH, ANKRD11, ANKRD12, ANKRD28, ANKRD36C, ANKRD44, ANKRD50, ANP32A, ANTKMT, ANXA11, ANXA2, ANXA3, ANXA4, ANXA5, ANXA7, AP1G2, AP1M2, AP2M1, APBB1IP, APEH, APIP, APLP2, APMAP, APOE, APP, APRT, ARF1, ARF6, ARHGAP18, ARHGAP4, ARHGAP5, ARHGDIA, ARHGDIB, ARHGEF10L, ARID1B, ARID3A, ARID5B, ARL1, ARL2BP, ARL4A, ARL5A, ARL6IP5, ARMCX3, ARPC2, ARPC3, ARPC5, ARSA, ATF3, ATF6, ATG3, ATIC, ATM, ATMIN, ATOX1, ATP13A3, ATP1A1, ATP1B1, ATP1B3, ATP2A2, ATP5F1D, ATP5F1E, ATP5ME, ATP5MF, ATP5MG, ATP5MJ, ATP5MK, ATP6AP1, ATP6AP2, ATP6V0D1, ATP6V0E1, ATP6V1A, ATP6V1C1, ATP8B1, ATP9A, ATRX, ATXN10, AVL9, AVPI1, AXIN2, AXL, AZGP1, B2M, B3GNT7, B4GALT1, B4GALT5, BABAM2, BACC1, BACE2, BACH1, BAG3, BAIAP2, BATF, BBLN, BBX, BCAP31, BCAS1, BCCIP, BCL2L1, BCL2L15, BCL7C, BDP1, BECN1, BEX2, BEX3, BGN, BHLHE40, BICDL2, BID, BIRC6, BNIP3L, BNIP5, BOD1L1, BOLA3, BOP1, BPTF, BRCC3, BRD7, BRI3, BRIX1, BROX, BSG, BTBD2, BTG1, BTG2, BTN3A2, BZW1, BZW2, C1GALT1, C1QA, C1QB, C1QBP, C1QC, C1orf116, C2, C6orf132, CA12, CAB39, CACUL1, CACYBP, CALHM6, CALM1, CALM2, CALR, CAMTA1, CANT1, CANX, CAPG, CAPN5, CAPNS1, CAPRIN1, CARD19, CARMIL1, CASC3, CASK, CASP3, CASP8, CAVIN2, CAVIN3, CBX3, CCDC124, CCDC47, CCDC6, CCDC85B, CCDC88A, CCDC91, CCL5, CCN2, CCNC, CCND1, CCND2, CCNG1, CCNL1, CCNY, CCR10, CCSER2, CCT2, CCT3, CCT4, CCT5, CCT6A, CCT7, CCT8, CD164, CD24, CD247, CD2BP2, CD38, CD3D, CD44, CD46, CD47, CD52, CD55, CD59, CD63, CD69, CD74, CD81, CD9, CDC25B, CDC34, CDC37, CDCA7, CDCP1, CDH1, CDH11, CDH17, CDIPT, CDK5RAP3, CDK6, CDKN1B, CDV3, CDX2, CEACAM5, CEACAM6, CEBPA, CEBPB, CEBPD, CEBPG, CEBPZOS, CELF2, CENPX, CEP128, CEP350, CERS2, CERS6, CES2, CFAP20, CFAP298, CFB, CFLAR, CFTR, CGN, CHCHD10, CHCHD2, CHD1, CHD4, CHMP1A, CHMP1B, CHMP2B, CHMP4C, CHORDC1, CHPF, CHRAC1, CIAO2B, CIRBP, CIZ1, CKB, CKLF, CKMT1B, CKS2, CLCA1, CLDN1, CLDN15, CLDN3, CLDN4, CLDN5, CLEC2B, CLIC1, CLNS1A, CLPTM1L, CLU, CMAS, CMC2, CMC4, CMIP, CMPK1, CMSS1, CMTM4, CMTM6, CNBP, CNIH4, CNN2, CNOT1, CNOT11, COBL, COL16A1, COL17A1, COL4A1, COMMD1, COMMD6, COMMD7, COMTD1, COPS5, COPZ1, COQ8A, COTL1, COX17, COX19, COX6A1, COX6B1, COX6C, COX7A2, COX7B, COX7C, COX8A, COXFA4, COXFA4L3, CPEB4, CPNE1, CPNE3, CPNE5, CPNE7, CREBZF, CREG1, CREM, CRIP1, CRLS1, CRYBG1, CSDE1, CSE1L, CSNK1E, CSNK2A1, CSNK2A2, CST3, CSTB, CTNNB1, CTNNBL1, CTSA, CTSB, CTSH, CTSS, CTSZ, CUL2, CUTA, CXADR, CXCL12, CXCL3, CXXC5, CYB5A, CYB5B, CYB5R3, CYBA, CYLD, CYP2S1, CYP51A1, CYSTM1, CYTIP, DAB2, DAD1, DARS1, DCAF13, DCAF7, DCP1A, DCTN2, DCTPP1, DCUN1D1, DCXR, DDAH2, DDC, DDI2, DDIT4, DDRGK1, DDX17, DDX19A, DDX19B, DDX24, DDX27, DDX39B, DDX3X, DDX3Y, DDX46, DDX52, DEDD2, DEFB1, DEK, DERL1, DESI1, DGKH, DHRS7, DIAPH1, DIS3, DKC1, DNAJA1, DNAJA2, DNAJA4, DNAJB1, DNAJB11, DNAJB6, DNAJC15, DNAJC19, DNAJC2, DNAJC21, DNAJC3, DNM2, DNPEP, DOCK8, DPEP1, DPM3, DPP7, DPY30, DRG1, DSG2, DSP, DSTN, DTX3L, DUS1L, DUSP1, DUSP2, DUSP23, DYNC1LI2, DYNLL1, DYNLRB1, DYNLT1, DYRK2, EBAG9, ECH1, EDF1, EEA1, EEF1A1, EEF1B2, EEF1D, EEF1E1, EEF1G, EEF2, EFNA1, EFNA3, EFNB2, EFR3A, EGR1, EHF, EHMT1, EI24, EID1, EIF1, EIF1AX, EIF1AY, EIF2A, EIF2AK1, EIF2AK2, EIF2S1, EIF2S2, EIF2S3, EIF3A, EIF3B, EIF3D, EIF3E, EIF3F, EIF3G, EIF3H, EIF3M, EIF4B, EIF4E, EIF4EBP1, EIF4EBP2, EIF6, ELF1, ELF3, ELOB, ELOVL1, EMC4, EMD, EMP1, ENAH, ENC1, ENSA, ENTPD2, ENTPD5, EPB41, EPB41L1, EPB41L4B, EPCAM, EPHB2, EPRS1, EPS8, EPSTI1, ERBB3, ERG28, ERGIC2, ERI3, ERICH1, ERN2, ERO1A, ERP44, ERRFI1, ESF1, ESRP1, ETS1, ETS2, EXOSC5, EXOSC7, EZR, F11R, FABP1, FABP5, FAIM, FAM114A1, FAM120A, FAM133B, FAM162A, FAM174C, FAM177A1, FAM199X, FAM217B, FAM3D, FAM91A1, FAR2, FARP1, FARSA, FASN, FASTKD4, FAT1, FAU, FBLIM1, FBN1, FBP1, FBXL6, FBXO21, FBXO7, FBXW5, FCGBP, FCGRT, FERMT1, FGGY, FHL2, FILIP1L, FIS1, FKBP4, FKBP5, FKBP9, FLVCR1, FMR1, FOS, FOSB, FOXA3, FOXO3, FOXP1, FPR1, FRYL, FTH1, FTL, FUCA2, FUNDC1, FUNDC2, FUT6, FXR1, FYB1, FYTTD1, FZD5, G3BP1, GABARAPL2, GABRE, GADD45G, GALNT4, GALNT6, GAPDH, GAS6, GATC, GCC2, GCHFR, GCNT1, GCSH, GDF15, GDI1, GGCT, GHITM, GID8, GIMAP4, GIMAP7, GIT1, GLA, GLG1, GLRX3, GLS, GMPS, GNAI2, GNAS, GNG12, GNL3L, GOLGA4, GOLGA7, GOLGB1, GOPC, GOSR1, GOT2, GPAT4, GPATCH2, GPATCH4, GPCPD1, GPI, GPN3, GPR160, GPR65, GPRC5A, GPRIN3, GPSM2, GRB2, GRINA, GRK2, GSE1, GSKIP, GSPT1, GSTK1, GSTP1, GTF2F2, GTF2I, GTF3A, GTF3C6, GUK1, GZMA, H1-0, H1-10, H2AC25, H2AJ, H2AZ1, H3-3A, H4C3, HACD2, HACD3, HAX1, HBEGF, HCST, HDAC2, HDAC5, HDGF, HDIP1, HEBP1, HECW2, HELZ2, HERC2, HERPUD1, HES1, HES2, HES4, HEXB, HIF1A, HIGD1A, HIKESHI, HILPDA, HIPK2, HIPK3, HKDC1, HLA-A, HLA-B, HLA-C, HLA-DMA, HLA-DPB1, HLA-DQA1, HLA-DRA, HLA-DRB1, HLA-E, HM13, HMG20B, HMGA1, HMGB3, HMGCS1, HMGCS2, HNF4A, HNRNPA0, HNRNPA1, HNRNPA2B1, HNRNPA3, HNRNPF, HNRNPH2, HNRNPK, HNRNPU, HNRNPUL1, HOOK2, HOPX, HP1BP3, HPRT1, HSBP1, HSBP1L1, HSD17B10, HSD17B12, HSH2D, HSP90AA1, HSP90AB1, HSP90B1, HSPA1A, HSPA1B, HSPA5, HSPA8, HSPB1, HSPD1, HSPE1, HSPH1, HTATSF1, HYI, ICA1, ICAM2, ID2, IDH3G, IDI1, IDS, IER2, IER3, IER5, IFI27L2, IFI6, IFITM2, IFRD2, IFT57, IGFBP2, IGFBP6, IGFBP7, IKBKB, IL10RB, IL13RA1, IL32, IL6ST, IL7R, ILF2, IMP3, INAVA, INSIG1, INSR, IPO7, IQGAP1, IRAK1, IRF1, IRF2BP2, IRF3, IST1, ISY1, ITFG1, ITGA2, ITGA4, ITGA5, ITGA6, ITGB4, ITK, ITLN1, ITM2B, ITM2C, ITPA, ITPRID2, ITPRIPL2, IYD, JAK1, JCHAIN, JPT1, JUN, JUNB, JUND, JUP, KARS1, KAT6A, KCMF1, KCNQ1, KCTD20, KDELR2, KDM5A, KDM6B, KHK, KHSRP, KIAA0319L, KIDINS220, KIF13B, KIF16B, KIF3B, KIF9, KLF2, KLF5, KLF6, KLHL24, KLHL36, KLK1, KMT2A, KMT2C, KPNA3, KPNA4, KPNB1, KRAS, KRR1, KRT10, KRT18, KRT19, KRT23, KRT8, KRTCAP2, LAD1, LAGE3, LAMA3, LAMB3, LAMC2, LAMP1, LAMP2, LAPTM4A, LAPTM4B, LARP1, LAS1L, LAX1, LBR, LCN2, LCP1, LCP2, LDHA, LDHB, LDLR, LEFTY1, LEPROT, LEPROTL1, LGALS1, LGALS3, LIFR, LIMS1, LMAN1, LMAN2, LMO7, LONP2, LPGAT1, LPIN2, LRATD1, LRATD2, LRPPRC, LRRC58, LRRC75A, LSM5, LSR, LST1, LTB, LTBP4, LURAP1L, LUZP1, LY6G6D, LY75, LY96, LYPLA1, LYSMD2, LYZ, M6PR, MACC1, MACF1, MACROH2A1, MAF, MAF1, MAGT1, MAL2, MALSU1, MAN1A2, MANF, MAP1LC3A, MAP1LC3B, MAP3K2, MAP3K20, MAP4, MAP4K4, MAPK3, MAPKAPK2, MAPRE1, MARCHF6, MARCKSL1, MARVELD2, MAVS, MAZ, MBTPS1, MCFD2, MCL1, MCTS1, MDK, MDM2, MDM4, MED1, MED10, MED13, MED29, METTL5, MGAT5, MGLL, MGME1, MGST1, MGST2, MIA3, MIDEAS, MIDN, MIER1, MIF, MIMS2, MIS18BP1, MISP, MLEC, MLF1, MLF2, MLLT3, MMADHC, MMP15, MMP19, MMP2, MMRN1, MOB1A, MON1B, MORF4L1, MORF4L2, MPC2, MPHOSPH8, MPLKIP, MPP1, MRE11, MRPL12, MRPL13, MRPL15, MRPL17, MRPL18, MRPL24, MRPL3, MRPL36, MRPL38, MRPL4, MRPL40, MRPL41, MRPL47, MRPS10, MRPS17, MRPS23, MRPS24, MRPS26, MRPS30, MRPS9, MSN, MT1E, MT1F, MT1G, MT1H, MT1M, MT1X, MT2A, MTDH, MTIF2, MTLN, MTPN, MTR, MUC13, MUC2, MUC20, MUC4, MUC5B, MVD, MVP, MYC, MYH14, MYH9, MYLIP, MYO1B, MYO1D, MYO1E, MYO5B, N4BP1, NAA10, NAA20, NAA50, NABP1, NACA, NAE1, NAMPT, NAPRT, NBEAL1, NCBP2, NCEH1, NCLN, NCOA4, NCOA7, NCOR1, NCSTN, NDFIP1, NDFIP2, NDRG1, NDUFA1, NDUFA12, NDUFA3, NDUFA5, NDUFA7, NDUFA9, NDUFAF3, NDUFB1, NDUFB3, NDUFB5, NDUFB8, NDUFC2, NDUFS1, NDUFS6, NDUFV2, NELFCD, NENF, NEU1, NFAT5, NFE2L2, NFIB, NFIX, NFKBIA, NFKBIZ, NHERF1, NHLRC3, NIBAN1, NIBAN2, NICOL1, NIFK, NIP7, NIPBL, NIT2, NKAP, NKTR, NMD3, NME1, NME2, NMI, NOB1, NOL11, NOL4L, NOL8, NONO, NOP53, NOP56, NOP58, NOTCH1, NOXO1, NPC2, NPM1, NPM3, NQO1, NR4A1, NR4A2, NR4A3, NRBP1, NRIP1, NSA2, NSD3, NSDHL, NSUN2, NTPCR, NUCKS1, NUDT21, NUDT3, NUDT4, NUS1, NUTF2, NXPE4, NXT1, OAS1, OAZ1, OCIAD2, OCLN, OLA1, OLFML2B, OPTN, ORC4, OSBPL8, OSER1, OST4, OTULINL, OXNAD1, OXR1, P4HA1, P4HB, PA2G4, PABPC1, PABPC4, PAIP1, PAK2, PALM2AKAP2, PARD6B, PARP4, PBRM1, PCBP1, PCCA, PCMT1, PCMTD1, PCNA, PDCD5, PDCD6, PDCD6IP, PDGFA, PDIA3, PDIA6, PDXK, PDZD8, PDZK1IP1, PEA15, PEAK1, PEBP1, PEDS1, PEPD, PER2, PERP, PES1, PET100, PFDN2, PFDN5, PFN1, PGLS, PGM1, PGRMC1, PHACTR2, PHB1, PHF20L1, PHF3, PHF6, PHGR1, PHKB, PHKG2, PHLDA1, PHLDA2, PIGR, PIGT, PIGZ, PIK3IP1, PIM2, PIN4, PITPNB, PKM, PKN2, PLA2G12A, PLAAT3, PLAC8, PLAGL2, PLAUR, PLBD1, PLCB1, PLCB4, PLCG2, PLEC, PLEKHA1, PLEKHB2, PLEKHG2, PLIN2, PLK3, PLOD2, PLOD3, PLPBP, PLPP2, PLS3, PM20D2, PMAIP1, PMEPA1, PNISR, PNKP, PNO1, PNP, PNPT1, PNRC1, POC1B, POF1B, POFUT1, POLB, POLD2, POLDIP2, POLR1D, POLR1F, POLR2A, POLR2C, POLR2J3, POLR2L, POR, POU2AF1, PPA1, PPARA, PPDPF, PPHLN1, PPIA, PPIG, PPM1G, PPP1CB, PPP1CC, PPP1R10, PPP1R12A, PPP1R14B, PPP1R15A, PPP1R15B, PPP1R1B, PPP1R2, PPP2R5A, PPP4C, PPP4R3A, PRAC1, PRAP1, PRDM1, PRDX1, PRDX4, PRDX5, PRELID3B, PRELP, PRKAR2A, PRKDC, PRMT9, PRNP, PROSER1, PROX1, PRPF40A, PRPF6, PRR15, PRR15L, PRRC2C, PRSS23, PRXL2A, PSAP, PSMA2, PSMA5, PSMA6, PSMA7, PSMB1, PSMB2, PSMB3, PSMC4, PSMC5, PSMD1, PSMD11, PSMD12, PSMD13, PSMD2, PSMD3, PSMD4, PSMD7, PSMD8, PSME2, PSME3IP1, PSMF1, PTBP1, PTBP3, PTGES3, PTGR1, PTK2, PTMA, PTMS, PTP4A2, PTPN11, PTPRA, PTPRG, PTRHD1, PUF60, PUM2, PWP1, PYGB, QPRT, QTRT1, R3HDM4, RAB10, RAB11FIP1, RAB13, RAB14, RAB21, RAB22A, RAB2A, RAB5IF, RAB7A, RABGGTB, RAC1, RAC2, RACK1, RAD21, RALA, RALGAPA1, RALGAPA2, RALY, RANBP2, RAP1B, RARRES2, RASA2, RASD1, RASGRP1, RB1CC1, RBCK1, RBIS, RBM12, RBM26, RBM6, RBM8A, RCC2, RCN1, RCN2, RCSD1, RDH10, REEP6, REL, RERE, RESF1, REST, RETN, REXO2, RFK, RGCC, RGS1, RGS2, RHOA, RHOB, RHOBTB3, RHOC, RIDA, RIOK1, RMND5A, RNASE1, RNASEH1, RNASEH2B, RNASET2, RND3, RNF114, RNF13, RNF139, RNF149, RNF213, RNF40, RNF43, RNF7, RNMT, RO60, ROCK2, RORA, RPF2, RPIA, RPN1, RPN2, RRP1B, RRP9, RSBN1, RSBN1L, RSF1, RSL1D1, RSL24D1, RSRP1, RTF2, RTL8A, RTN3, RTN4, RUBCNL, RUNX1, RUVBL1, RWDD1, RYBP, S100A11, S100A16, S100A4, S100A6, S100P, SACK1H, SAMD4B, SAMHD1, SAMSN1, SARAF, SAT2, SBNO1, SCAF11, SCAND1, SCD, SCNN1A, SDC1, SDC4, SDCBP, SDCBP2, SEC11C, SEC61A1, SEC61B, SEC61G, SEC62, SELENBP1, SELENOK, SELENOM, SELENOT, SELENOW, SEM1, SEMA3C, SEMA5A, SEPHS2, SEPTIN6, SEPTIN7, SERBP1, SERF2, SERINC3, SERINC5, SERP1, SERPINA1, SERPINB1, SERPINB5, SERPINB6, SERPINE1, SERPINF1, SERTAD1, SET, SEZ6L2, SF1, SF3A1, SF3A3, SF3B3, SF3B4, SF3B6, SFPQ, SFRP1, SFRP2, SFT2D2, SGIP1, SH3BGRL3, SH3GL1, SHISA5, SHMT2, SHROOM3, SIAH1, SIGIRR, SINHCAF, SIRAL2, SIRT2, SKIL, SKP1, SLA, SLC11A1, SLC11A2, SLC12A2, SLC12A7, SLC20A1, SLC20A2, SLC25A3, SLC25A36, SLC25A39, SLC25A43, SLC25A5, SLC25A6, SLC26A3, SLC2A1, SLC2A3, SLC35E4, SLC38A1, SLC38A2, SLC39A1, SLC39A10, SLC39A4, SLC3A2, SLC40A1, SLC44A1, SLC4A1AP, SLC52A2, SLC5A3, SLC5A6, SLC66A3, SLC6A8, SLC7A1, SLC7A5, SLC7A6, SLC7A6OS, SLCO4A1, SLFN5, SLPI, SMAP2, SMARCA4, SMARCC1, SMARCD2, SMC3, SMG7, SMIM14, SMIM19, SMIM22, SNORC, SNRPB, SNRPB2, SNRPC, SNRPD2, SNRPF, SNRPG, SNTB2, SNU13, SNX5, SNX6, SNX9, SOD2, SOD3, SORD, SORL1, SOWAHC, SOX9, SP1, SP100, SP110, SPAG7, SPAG9, SPCS1, SPCS2, SPDEF, SPINK2, SPINT2, SPPL2B, SPPL3, SPSB3, SPTAN1, SPTBN1, SQLE, SQSTM1, SREBF1, SRGAP1, SRPK1, SRPRB, SRRM2, SRSF11, SRSF2, SRSF4, SRSF7, SSB, SSR1, SSR2, SSR3, SSR4, SSRP1, ST13, ST14, ST6GALNAC1, STAG2, STAP2, STARD10, STARD7, STAT1, STAT3, STAU1, STIP1, STK10, STK17A, STK24, STK26, STK4, STMP1, STRAP, STX16, SUB1, SUCLA2, SUGT1, SULT2B1, SUMF2, SUMO1, SUMO2, SUPT16H, SUZ12, SYF2, SYNCRIP, SYNE2, SYNGR2, SYTL2, TACSTD2, TAF1D, TAF9, TAGAP, TAGLN2, TALDO1, TAPBP, TARBP1, TARS1, TAX1BP1, TAX1BP3, TBCB, TBL1XR1, TCEA1, TCEA3, TCF4, TCIM, TCL1A, TCP1, TEAD1, TECR, TENT4B, TERF2IP, TES, TEX261, TFDP2, TFF3, TFG, TFRC, TGFBI, TGFBR2, TGIF1, TGOLN2, THBS1, THOC2, THOC7, THRA, TIMM50, TIMMDC1, TIMP1, TIMP3, TINAGL1, TJP1, TJP2, TKT, TLCD4, TLN1, TM2D2, TM4SF1, TMA7, TMBIM1, TMBIM4, TMBIM6, TMC8, TMCO1, TMED10, TMED2, TMED4, TMEM106B, TMEM123, TMEM126A, TMEM147, TMEM160, TMEM170A, TMEM176A, TMEM176B, TMEM208, TMEM219, TMEM230, TMEM256, TMEM258, TMEM265, TMEM41A, TMEM45B, TMEM87B, TMEM97, TMF1, TMOD3, TMPRSS4, TMSB10, TMSB4X, TNFAIP3, TNFAIP8, TNFRSF12A, TNFRSF14, TNK2, TNS3, TOB1, TOMM20, TOMM34, TOMM7, TOMM70, TOP1, TOR1AIP2, TOX3, TP53INP1, TPD52, TPD52L1, TPD52L2, TPI1, TPM1, TPM4, TPMT, TPR, TPT1, TRAF3IP3, TRAF5, TRAM1, TRAPPC6A, TRAT1, TRIB1, TRIB3, TRIM22, TRIM24, TRIM28, TRIM31, TRIM56, TRIP11, TRIP6, TRMT10C, TRMT6, TSC22D3, TSN, TSPAN6, TSPAN8, TSPYL1, TTYH3, TUBA1A, TUBA1C, TUFM, TUFT1, TWF1, TXNDC5, TXNIP, TXNL1, TXNRD1, TYMP, TYROBP, U2SURP, UBA2, UBA5, UBA52, UBALD2, UBB, UBE2A, UBE2B, UBE2H, UBE2J1, UBE2R2, UBE2S, UBE2V1, UBE2V2, UBL5, UBQLN1, UBR5, UBXN4, UCHL3, UCP2, UFM1, UGCG, UGDH, UGP2, UHMK1, UPF3B, UQCC2, UQCC5, UQCR11, UQCRQ, URI1, USP10, USP48, UTP14A, UTP23, UTP4, UTP6, UTRN, VAPB, VAV3, VBP1, VDAC1, VDAC3, VDR, VEGFA, VEZF1, VIL1, VIM, VMP1, VPS13C, VPS25, VPS26A, VPS28, VPS35, VPS41, VPS4A, VSIG2, VSNL1, VWA2, WASHC3, WDFY1, WDR12, WDR13, WDR43, WDR48, WDR82, WEE1, WFDC2, WIPF2, WNK1, WWP2, XAF1, XBP1, XIAP, XRCC5, XRCC6, XRN2, YAE1, YAP1, YBX1, YIF1A, YIPF4, YIPF6, YKT6, YME1L1, YPEL3, YPEL5, YTHDC1, YTHDF1, YWHAB, YWHAG, YWHAH, YWHAQ, YWHAZ, ZBTB18, ZBTB20, ZBTB21, ZBTB35, ZBTB38, ZBTB43, ZC3H15, ZC3H18, ZCCHC14, ZCRB1, ZDHHC4, ZDHHC9, ZFP36, ZFP36L1, ZFP36L2, ZFR, ZG16, ZHX1, ZKSCAN1, ZMIZ1, ZMYND8, ZNF121, ZNF148, ZNF217, ZNF24, ZNF292, ZNF32, ZNF331, ZNF33A, ZNF37A, ZNF503, ZNF644, ZNF652, ZNF703, ZNF706, ZNFX1, ZNHIT3, ZNRF3, ZRANB2
